Source: Rummagene, which extracts columns of genes from supplementary tables. Genes are given as human symbols even where the study used another organism, and not in the table's order.

Genes (20): APOE, ACTA2, MUC5B, SULT1C2, MYO1B, CFTR, KRT15, AIF1, CHIT1, CCL13, GZMA, PDPN, MS4A2, DCN, PAX7, ACTA1, MARCO, NGFR, LPO, COLEC12
Column: 41698_2024_501_MOESM2_ESM.pdf-3-Unnamed_0

Genes (20): SOX10, RAI14, ME1, CTSK, LUM, CD163, BPIFB2, HCST, CD82, FOXI1, ATG7, TPSB2, FDX1, ODAM, MYH11, PROX1, NEB, CCL17, WFDC2, SOX2
Column: 41698_2024_501_MOESM2_ESM.pdf-3-Unnamed_1

Genes (13): LYZ, MS4A4A, GAP43, BCAT1, GATA2, SCARB2, LYVE1, CCL22, CNN1, NCAM1, FN1, CXCL5, MYL2
Column: 41698_2024_501_MOESM2_ESM.pdf-3-Unnamed_2

Genes (8): CDH19, MYF5, CCL7, MSR1, CYBB, CD209, CLEC5A, GM2A
Column: 41698_2024_501_MOESM2_ESM.pdf-3-Unnamed_3

Genes (5): GPC4, CD163, DNASE2B, PCOLCE2, HSD11B1
Column: 41698_2024_501_MOESM2_ESM.pdf-3-Unnamed_4

Genes (5): NPR1, PTGDS, EMP1, SCG5, CD68
Column: 41698_2024_501_MOESM2_ESM.pdf-3-Unnamed_5

Paper: PMC10799913
